Paper: PMC5342065
Source: Rummagene, which extracts columns of genes from supplementary tables. Genes are given as human symbols even where the study used another organism, and not in the table's order.

Column: oncotarget-07-71087-s005.xlsx-BA24_SZ_M2-Unnamed_2
Caption: analyses. As a result, M2 in BA24_SZ, M1 in BA9_SZ and M3 in BA11_BD (**Tables S4**)
Genes (2028): AAK1 AARD AARSD1 AASDH ABCC9 ABCD2 ABHD16A ABHD17C ABHD4 ABI3BP ABLIM1 ACACB ACAD11 ACBD7 ACE ACIN1 ACKR1 ACO1 ACOT11 ACOT6 ACOT7 ACOX1 ACP2 ACSBG1 ACSL5 ACSS1 ACSS3 ACTB ACTL6B ACTMAP ACTN2 ACTR10 ACTR3B ACTR3C ADA ADA2 ADAM19 ADAMTS17 ADAMTS8 ADAT2 ADCK2 ADCYAP1R1 ADD3 ADGRA3 ADGRG1 ADGRV1 ADH5 ADIPOR2 ADISSP ADK ADORA2B ADRA1D AEN AFF1 AFG2A AGA AGO1 AGPAT5 AGT AGTRAP AHCYL1 AHCYL2 AIF1L AIFM3 AIRE AK2 AK3 AK4 AKAP12 AKAP19 AKAP3 AKR1A1 AKR1B1 AKR1C3 ALAD ALDH18A1 ALDH1A2 ALDH1L1 ALDH2 ALDH3A2 ALDH4A1 ALDH6A1 ALDH7A1 ALDH9A1 ALDOA ALDOC ALKAL2 AMDHD2 AMER2 AMMECR1 AMOT ANAPC10 ANGPT2 ANGPTL4 ANKFY1 ANKIB1 ANKMY1 ANKRD27 ANKRD40 ANLN ANO6 ANP32E ANXA5 AOAH AP1G2 AP1S1 AP3B1 APCDD1 APOE APOLD1 APPL2 AQP1 ARFGEF3 ARG2 ARHGAP23 ARHGAP31 ARHGAP42 ARHGAP45 ARHGEF10 ARHGEF2 ARHGEF26 ARHGEF40 ARID1A ARIH2 ARL4D ARL9 ARMC10 ARMC3 ARMC9 ARPC5 ARPC5L ARRB2 ARRDC4 ARSI ARV1 ASAP3 ASB3 ASB4 ASCC1 ASF1A ASGR1 ASMTL ASNS ASPA ASPH ASXL3 ATF4 ATF7 ATG4B ATOH8 ATOSA ATP10B ATP13A4 ATP1A2 ATP1B2 ATP1B3 ATP6V0E2 ATP6V1B1 ATPAF1 ATXN10 AVIL AXL AZGP1 B3GALNT1 B3GALT6 B3GNT5 BAALC BABAM2 BAG1 BAG3 BAG5 BBOX1 BBS2 BBS7 BCAN BCAR3 BCAS1 BCKDK BCL2 BCL2L11 BCL6 BDH2 BDNF BEGAIN BEND7 BEST4 BET1 BET1L BICC1 BKGD BLM BLOC1S5 BMAL2 BMP1 BMP7 BMPR1A BMPR1B BMS1 BNIP1 BPHL BRCA1 BRCA2 BRICD5 BRWD1 BRWD3 BSCL2 BSG BTBD10 BTBD2 BTBD6 BUD31 BZW2 C10orf105 C14orf93 C15orf61 C17orf58 C17orf67 C1QBP C1QL2 C1QTNF6 C1S C1orf198 C1orf50 C2CD2 C2orf15 C2orf72 C3orf38 C3orf70 C5orf34 C5orf63 C6orf62 C8orf33 C8orf58 C8orf76 CA12 CA2 CABCOCO1 CABLES1 CABYR CACHD1 CACNB3 CACTIN CADM1 CADM4 CALCOCO1 CALCOCO2 CALR CAMK1 CAMKV CAMTA1 CAPN10 CAPN2 CARD11 CARD19 CARD6 CARD8 CARHSP1 CARMIL1 CASC3 CASK CASP3 CASZ1 CAT CATSPERG CATSPERZ CBS CC2D1A CC2D2A CCDC120 CCDC136 CCDC138 CCDC160 CCDC184 CCDC3 CCDC62 CCDC8 CCDC93 CCNG2 CCNJL CCT7 CCT8 CD33 CD52 CD59 CD82 CD8A CD99 CDC14A CDC14B CDC26 CDC37 CDC42EP3 CDC42EP4 CDH20 CDIN1 CDK20 CDK2AP1 CDK2AP2 CDK5RAP1 CDK5RAP2 CDKL5 CDKN2B CDKN2C CDKN2D CDR2 CEBPG CENPS-CORT CEP104 CEP131 CEP57L1 CEP78 CEP85 CETN3 CFAP52 CFAP70 CFAP91 CFAP96 CFL1 CFL2 CGNL1 CGRRF1 CHADL CHD4 CHDH CHID1 CHKA CHLSN CHORDC1 CHP1 CHRFAM7A CHST3 CHST5 CHST6 CIAPIN1 CILK1 CITED1 CLDN10 CLDND1 CLEC14A CLEC18B CLEC2L CLK3 CLMB CLMN CLMP CLU CMC1 CMTM5 CMYA5 CNN3 CNOT12 CNOT4 CNTFR COG2 COL16A1 COL20A1 COL5A3 COL9A2 COLEC12 COPB2 COPS7A COPS8 COQ8A CORO1A CORO7-PAM16 CORT COX11 COX20 CP CPLANE1 CPM CPNE3 CPNE6 CPOX CPQ CPS1 CPSF2 CPT1A CPT1B CPT2 CPVL CRACR2B CRB1 CRB2 CRH CRHBP CRHR1 CRYAB CRYBG3 CSF1 CSNK2A2 CSRP1 CST3 CSTB CTBS CTDSP2 CTF1 CTPS1 CTPS2 CTTNBP2 CTXN3 CUL5 CUZD1 CXADR CXCL16 CXCL2 CXorf38 CYB561A3 CYB5D2 CYB5R3 CYBRD1 CYP2D6 CYP2J2 CYP2R1 CYP2U1 CYP4V2 CYP4X1 CYTH2 DAAM2 DAP DAP3 DAPK3 DBF4B DBH DBI DBX2 DCAF5 DCBLD2 DCHS2 DCLRE1A DCT DCTPP1 DDAH1 DDAH2 DDIT4L DDO DDR1 DDT DDX47 DDX50 DECR1 DEF6 DENND2B DENND4C DENND6B DENR DERL3 DGAT1 DGAT2 DGKE DGKQ DGLUCY DHDDS DHODH DHPS DHRS9 DHX34 DIO2 DIPK1C DKC1 DLC1 DLL1 DLL4 DMAC1 DMRTC1 DNAAF11 DNAAF5 DNAAF9 DNHD1 DNMBP DOCK1 DOCK7 DPF2 DPF3 DPP6 DPP8 DPY19L3 DPY19L4 DPYSL4 DRC5 DRC8 DRG1 DSC1 DUSP16 DVL2 DYNC1LI2 DZIP1L E2F4 EBF3 ECH1 ECHDC2 ECI2 EDC3 EDEM2 EDNRB EEF2 EFCAB14 EFEMP1 EFHD1 EFNB1 EFS EGFR EGLN1 EGLN3 EGR4 EHHADH EHMT1 EID2 EID2B EIF2B3 EIF2D EIF3A EIPR1 ELAPOR2 ELMO1 ELMOD3 ELOVL2 ELOVL5 ELP4 EMC10 EML1 EML2 EML3 ENDOU ENDOV ENHO ENO1 ENTPD2 ENTPD6 ENTR1 EPB41L5 EPHB1 EPHX1 EPHX2 EPHX4 EPOR EPS8 ERBB2 ERBIN ERICH5 ERLIN2 ERMN ETFDH ETNPPL ETV4 EVA1B EVI5 EXD2 EXOC3 EXOC8 EXOSC10 EXOSC2 EXOSC3 EXOSC9 EYA1 EYA2 EZR F3 FAAP100 FABP3 FADS1 FADS2 FAH FAM107A FAM107B FAM111A FAM120A FAM120C FAM131A FAM149B1 FAM156A FAM161B FAM167A FAM171A1 FAM174B FAM181B FAM184A FAM216A FAM222A FAM227B FAM234A FAM241B FAM47E-STBD1 FAM53B FANCI FANCM FARP1 FAS FASTKD2 FAT1 FBN3 FBXL13 FBXL20 FBXL7 FBXO25 FBXO30 FBXO8 FCGR3A FCHSD1 FCRLB FDPS FERMT2 FFAR4 FGF1 FGF11 FGF14 FGF17 FGF2 FGF9 FGFR1 FGFR2 FGFR3 FGFRL1 FHL2 FIBIN FIBP FIP1L1 FKBP10 FKBP1A FKBP5 FMNL2 FN3KRP FNBP1 FNBP1L FNDC9 FOXJ1 FOXJ3 FOXN2 FOXO1 FOXO4 FRMPD2 FRS2 FSBP FSTL5 FTL FTSJ1 FUT5 FUT8 FXYD1 FXYD3 FXYD6 FYN FZD5 FZD8 G3BP1 GAB2 GABPB1 GABRA2 GABRD GABRG1 GADD45B GAL3ST1 GALNT18 GALT GAN GANC GAPDHS GAREM2 GART GAS6 GASK1B GATM GBA1 GCDH GCH1 GCHFR GDF1 GDF11 GDPD5 GFUS GGA1 GGT7 GID8 GINM1 GINS4 GJA1 GJB2 GJB6 GLI2 GLI3 GLIS1 GLRA2 GLRX GLTP GLUD1 GLUD2 GLUL GM2A GMNN GMPR GMPR2 GNB3 GNG13 GNG3 GNPAT GOLGA7 GOLGA7B GOLIM4 GOLPH3L GPAA1 GPAM GPC5 GPER1 GPM6B GPR135 GPR137B GPR146 GPR162 GPR35 GPR37L1 GPR75 GPRC5B GPS2 GPSM2 GPT2 GRAMD1C GRAMD2B GRIA3 GRID1 GRIN2A GRIN2C GRIPAP1 GRM2 GRM3 GRM7 GRSF1 GSDMB GSS GSTA4 GSTM5 GSTO1 GTF2H1 GTF2IRD1 GYS1 GZF1 H1-2 H2AC6 H2BC12 HADHA HADHB HAGH HARS1 HAS3 HAUS2 HAVCR2 HBP1 HDAC8 HDHD2 HEATR3 HEATR5A HELZ HEMK1 HEPACAM HEPH HERPUD2 HEY1 HGFAC HHATL HIF3A HINT1 HIP1R HIPK2 HIPK4 HLA-DPA1 HLA-DPB1 HLA-DRB1 HMGN4 HNRNPF HNRNPUL1 HOGA1 HPCA HPCAL1 HS6ST2 HSD17B4 HSD17B6 HSDL2 HSF1 HSF2 HSPA1A HSPA1B HSPB3 HTR2A HTRA1 HUS1 HVCN1 HYCC1 ICA1 ID4 IDH1 IDH3B IDH3G IER5L IFFO1 IFIH1 IFITM2 IFT38 IGDCC4 IGFBP2 IGFBP6 IGFL4 IGSF11 IL12RB2 IL17D IL17RB IL17RD IL33 IL6ST IMPG1 INIP INO80 INTS3 INTU IQCC IQCN IRAG1 IRAK2 IRF2BP2 IRF3 IRF9 IRS2 ITGAV ITGB5 ITGB8 ITM2C ITPA ITPKA ITPKB ITPR2 IVNS1ABP JAG2 JAKMIP1 JARID2 JMJD7 JMJD8 JMY KANK3 KANSL3 KAT2B KCNF1 KCNJ10 KCNJ4 KCNK13 KCNN3 KCNQ4 KCTD10 KCTD11 KCTD3 KDM3A KDM6B KEAP1 KHDC1 KHNYN KIAA0753 KIAA0930 KIAA1755 KIF13A KIF13B KIF19 KIF1C KIF2C KIF7 KIRREL2 KLF15 KLHL21 KLHL5 KLK5 KLKB1 KLRG1 KREMEN1 KRT81 KYAT1 KYAT3 L3HYPDH L3MBTL1 LACTB2 LAMB3 LARP6 LAS1L LDAH LEFTY1 LGALS3BP LGI1 LGR4 LHFPL2 LHFPL4 LHPP LIFR LIMCH1 LIMD1 LIMK2 LIN7B LIN9 LIX1 LLGL1 LMO4 LPAR1 LPCAT2 LPIN1 LPIN3 LRIG1 LRIT2 LRP10 LRP3 LRP4 LRP5 LRPAP1 LRR1 LRRC2 LRRC20 LRRC37A LRRC37A2 LRRC37A3 LRRC37B LRRC47 LRRC4C LRRC73 LRRC8A LRRIQ1 LRRTM1 LSP1 LTBP3 LTBR LY6H LY86 LYG1 LYN LYSMD4 MACF1 MAF1 MAFB MAGEE2 MAGEF1 MAL MAMDC2 MAML2 MAN1B1 MAOA MAP1LC3A MAP1LC3B2 MAP2K5 MAP4 MAP4K4 MAPK15 MAPK4 MAPKAP1 MAPKAPK2 MAPRE1 MARCKSL1 MATCAP1 MAVS MB21D2 MBOAT7 MBP MC4R MCC MCHR2 MCL1 MCM2 MCM5 MCM6 MCM7 MCMBP MCOLN1 MDN1 ME1 ME2 ME3 MED1 MED13 MED22 MED29 MED6 MEGF10 MEGF11 MEGF9 MEI1 MEIOC MEIS1 MEMO1 MERTK MEX3C MEX3D MFAP1 MFAP3L MFSD11 MGA MGME1 MGST1 MID1 MID1IP1 MIER1 MIMS1 MIMS2 MITF MKNK2 MKRN3 MKS1 MLC1 MLF1 MLLT1 MLLT10 MMADHC MMGT1 MMP28 MOB3C MOBP MORC4 MORN4 MOV10 MPC2 MPHOSPH9 MPLKIP MPP7 MPZ MRAS MRM3 MRO MROH6 MRPL14 MRPL22 MRPL30 MRPL34 MRPL37 MRPL48 MRPL54 MRPS10 MRPS12 MRPS14 MRPS16 MRPS18C MRPS25 MRPS30 MS4A7 MSANTD4 MSC MSI2 MSS51 MSX1 MT1E MTA2 MTARC1 MTBP MTCH1 MTCH2 MTFR1L MTG2 MTHFD1L MTMR10 MTSS2 MTTP MTURN MTUS1 MUC6 MVB12B MXD1 MXI1 MYADM MYBPC1 MYCBP2 MYD88 MYH14 MYLK MYO10 MYO15A MYOM1 MYORG MYOT N4BP2 NAXE NBEAL2 NBPF1 NBPF8 NBPF9 NBR1 NCAN NCBP1 NCOA7 NCSTN NDP NDRG1 NDRG2 NDUFA9 NDUFAF4 NDUFAF5 NDUFS2 NDUFV1 NEBL NECAP2 NECTIN2 NEDD1 NEDD4 NEDD4L NEK11 NEK6 NEK7 NEK9 NEO1 NFATC1 NFE2L2 NFE2L3 NFX1 NHERF1 NHSL1 NID1 NIFK NINL NIT1 NKX6-2 NLE1 NLN NME1 NMRAL1 NOP2 NOTCH2 NPAS3 NPC1 NPL NPM3 NPTX2 NPY NQO1 NR0B1 NR2E1 NR2F1 NRBF2 NRIP3 NT5C2 NT5DC1 NTM NTMT1 NTRK2 NTSR2 NUP188 NUP37 NUP93 NUPR1 NWD1 NXN NXT2 OAF OCEL1 OGFOD3 OGFRL1 OGG1 OLFM2 OLFM4 OLFML2B OLIG1 OPALIN OPHN1 OPLAH OPN4 OPTN OSBPL3 OSBPL5 OSCP1 OSGIN1 OSTF1 OSTM1 OTOS OTUD1 OTUD7B OTX1 OXTR P2RX4 P4HTM PACSIN3 PADI2 PAFAH1B2 PAICS PAIP2B PAK2 PAK5 PALLD PALM PAMR1 PANK2 PAPLN PAQR6 PARD3 PARL PARP1 PARP10 PARP4 PARVG PATL1 PAX6 PAXIP1 PBXIP1 PC PCBD1 PCBP4 PCDHB11 PCDHGA1 PCDHGA12 PCDHGA3 PCDHGB7 PCDHGC3 PCGF6 PCTP PCYT1B PDCL PDE4B PDE6D PDF PDGFD PDGFRB PDIA4 PDK1 PDK3 PDK4 PDXDC1 PEAR1 PELI2 PELP1 PENK PERP PES1 PEX11A PEX11B PEX12 PEX2 PEX5 PEX7 PFAS PGAM2 PGAP3 PGBD2 PGM2L1 PGM3 PGRMC2 PHF21A PHF21B PHGDH PHLPP1 PICK1 PIEZO1 PIEZO2 PIGZ PIH1D1 PIK3C2A PIK3C3 PIK3IP1 PIM1 PIM2 PIP4K2A PIPOX PIR PITPNB PITPNC1 PKP4 PLA2G5 PLAAT3 PLCB2 PLCD4 PLCG1 PLCL2 PLEK PLEKHA7 PLEKHA8 PLEKHB1 PLEKHG1 PLEKHO2 PLIN2 PLIN5 PLOD1 PLOD2 PLP1 PLPP1 PLPP3 PLPP5 PLPPR1 PLPPR5 PLSCR4 PLTP PLXNB1 PLXNB3 PMP2 PMP22 PNCK PNMA5 PNOC PNPLA8 POC1B POFUT3 POGK POGLUT3 POLA1 POLD1 POLL POLR1D POLR2C PON2 POPDC1 POU2AF3 POU3F2 PPA2 PPARA PPDPF PPEF1 PPFIA1 PPFIBP2 PPHLN1 PPIL4 PPM1D PPP1R10 PPP1R13B PPP1R15A PPP1R1B PPP1R3C PPP1R3D PPP1R3G PPP2R1B PPP2R5A PPP4R1 PPP4R2 PPP4R3A PPT2 PRCP PRDM16 PRDX1 PRDX3 PRDX4 PRDX6 PREX1 PREX2 PRKAB2 PRKCB PRKD1 PRODH PRPF3 PRRG1 PRRT1 PRRT3 PRRX1 PRSS35 PRTFDC1 PRXL2C PSAT1 PSD2 PSEN2 PSMA1 PSMC3 PSMC3IP PSMD8 PSMG1 PTAR1 PTCD3 PTCH1 PTGDR PTGDR2 PTGER3 PTGES PTGES2 PTGR2 PTK6 PTMA PTN PTP4A2 PTPN12 PTPN18 PTPN6 PTPN9 PTPRZ1 PTTG1 PTTG1IP PVR PYCR1 PYGL PYGM QKI QSER1 RAB10 RAB2B RAB31 RAB5A RABEPK RABGEF1 RABIF RAD1 RAD18 RAD51AP2 RAD52 RAD54B RALGDS RANBP10 RANBP3L RANGAP1 RAPGEF3 RARG RARS1 RASAL1 RASD1 RASL11B RASSF1 RASSF2 RASSF4 RASSF8 RAVER1 RAVER2 RBCK1 RBKS RBL2 RBM12B RBM14 RBM22 RBM28 RBM3 RBMXL1 RBP4 RCAN1 RCBTB1 RDH10 RECQL5 RELA RELB REP15 REPIN1 RERG RESF1 REV3L REXO2 RFPL1 RFPL2 RFTN1 RFTN2 RFX1 RFX2 RFX4 RFXANK RGCC RGMA RGN RGR RGS20 RHCE RHOB RHOBTB3 RHOC RHOG RHOJ RHOQ RHOU RHOXF1 RIC3 RILPL1 RIMOC1 RIN2 RITA1 RLBP1 RMI2 RMND1 RMND5B RND1 RNF112 RNF175 RNF182 RNF20 RNF213 RNF216 RNF220 RNF43 ROM1 RORB RP2 RPH3AL RPL39L RPP25 RPS6KA1 RPS6KA6 RPUSD4 RRP1 RRP36 RRP8 RRS1 RSPH1 RSPH14 RTKN RTL8A RTP1 RUNX1T1 RUSF1 RUVBL2 RXRA RYR3 S100A1 S100A16 S100A9 S100PBP S1PR1 SALL1 SALL3 SAMM50 SAR1B SASH1 SCAMP4 SCARA3 SCARA5 SCARF2 SCD SCD5 SCG2 SCUBE2 SDC2 SDC3 SDC4 SDHAF1 SDHB SDSL SEC22A SEC61A2 SEL1L3 SELENBP1 SELENOH SELL SEMA4B SEMA4C SEMA4F SEPHS2 SEPTIN10 SEPTIN4 SEPTIN8 SERINC4 SERINC5 SERP1 SERPINE2 SFR1 SFRP2 SFXN5 SGCB SGK2 SGMS1 SGMS2 SGPL1 SH2D4A SH3BP1 SH3BP2 SH3BP5 SH3PXD2B SHC4 SHF SHISA6 SHKBP1 SHTN1 SIL1 SIRAL1 SIRT2 SIX3 SKP1 SLA SLAIN1 SLC12A7 SLC13A3 SLC15A2 SLC16A1 SLC16A4 SLC16A9 SLC17A9 SLC18A2 SLC18B1 SLC1A2 SLC1A3 SLC1A4 SLC1A6 SLC22A15 SLC25A1 SLC25A11 SLC25A14 SLC25A18 SLC25A20 SLC25A29 SLC25A33 SLC25A34 SLC25A4 SLC25A6 SLC26A4 SLC26A8 SLC29A1 SLC2A10 SLC2A4RG SLC2A5 SLC30A10 SLC33A1 SLC33A2 SLC35A4 SLC35D1 SLC35F3 SLC37A3 SLC38A2 SLC38A3 SLC39A1 SLC39A12 SLC3A2 SLC40A1 SLC41A3 SLC44A2 SLC44A3 SLC45A1 SLC4A2 SLC4A4 SLC51A SLC52A3 SLC67A2 SLC6A11 SLC6A12 SLC7A10 SLC7A11 SLC7A2 SLC9A9 SLCO1A2 SLCO1C1 SLCO4A1 SLCO4C1 SLITRK1 SLITRK2 SLN SLX4IP SMAD4 SMARCD2 SMC1A SMG6 SMIM20 SMIM3 SMKR1 SMPD3 SMURF2 SMYD3 SNIP1 SNRPB SNTA1 SNTB1 SNX1 SNX18 SNX22 SNX29 SNX33 SNX5 SOCS2 SOCS4 SORBS1 SORCS2 SOS2 SOSTDC1 SOX10 SOX2 SOX21 SOX8 SPAG7 SPAG9 SPART SPATA31H1 SPATA6 SPDYE3 SPDYE5 SPECC1 SPEN SPINT2 SPON1 SPRED1 SPRN SPRY2 SPRYD7 SPSB2 SPTSSA SQOR SQSTM1 SRI SRP14 SRRT SSBP4 SSC4D SST ST8SIA5 STAB2 STAG2 STAG3 STAM2 STAMBP STAR STK17A STK17B STK24 STK3 STK32C STK33 STK4 STMP1 STN1 STOM STOML1 STON2 STOX1 STRBP STX16 STX17 STX3 STX4 STXBP4 SUCLG2 SULT1C4 SUSD6 SWAP70 SYCP3 SYTL1 SYTL2 SYTL4 SZRD1 TAB2 TACO1 TACR1 TACR2 TAFA1 TAFA5 TASP1 TATDN3 TAX1BP3 TBC1D16 TBC1D22A TBC1D25 TBCK TBL1X TBX3 TCF12 TCF3 TCF7 TCF7L1 TCF7L2 TCHP TEAD1 TESC TEX29 TFDP1 TFEB TFRC TGFB2 TGFBR3 TGM1 THAP9 THBS4 THNSL2 THOC3 THSD1 TIMM9 TIMP3 TIPARP TIRAP TJP1 TJP2 TJP3 TKT TLCD1 TLCD5 TLE2 TLR4 TLR7 TM2D1 TM2D2 TM4SF1 TM7SF3 TMBIM1 TMBIM6 TMCC3 TMEFF2 TMEM100 TMEM117 TMEM123 TMEM129 TMEM139 TMEM170A TMEM176B TMEM191B TMEM196 TMEM216 TMEM223 TMEM229A TMEM248 TMEM254 TMEM267 TMEM278 TMEM38B TMEM47 TMEM62 TMEM65 TMEM79 TMEM94 TMEM98 TMEM9B TMSB10 TMT1A TMTC2 TNFRSF25 TNFSF13 TNFSF13B TNIK TNIP2 TNRC18 TNS3 TOB2 TOM1 TOM1L1 TOP3A TOP6BL TOR1A TOR1AIP1 TP53 TP53BP2 TP53INP1 TP53INP2 TPCN1 TPD52L1 TPD52L2 TPGS2 TPP1 TRAK1 TRAK2 TRAP1 TRAPPC13 TRIL TRIM25 TRIM28 TRIM4 TRIM41 TRIM46 TRIM47 TRIM5 TRIM54 TRIM65 TRIM8 TRIP6 TRMT6 TRPC3 TRPM2 TRPS1 TRPV1 TRPV2 TRPV3 TRUB2 TSHZ1 TSPAN11 TSPAN12 TSPAN31 TSR3 TTC13 TTC28 TTC38 TTC39C TTC5 TTYH1 TUBA3D TUBB1 TUBB2B TUBB3 TUBB6 TUBGCP2 TULP3 TUT1 TUT7 TVP23C TXN2 TYK2 TYROBP TYW1 TYW2 U2AF2 UBAC1 UBE2E1 UBE2I UBE2R2 UBE3A UBN2 UBR5 UBXN6 UBXN8 UCK1 UCK2 UGDH UHRF2 ULBP3 UMODL1 UNC5C UNG UQCC5 UQCRFS1 URGCP-MRPS24 USF1 USH1C USP24 USP4 USP40 USP54 UTP11 UTP18 UTP4 UVRAG UVSSA VAMP2 VAMP3 VANGL2 VAV3 VCF2 VCP VEGFA VEZF1 VGF VILL VKORC1 VN1R1 VPS25 VPS33B VPS54 VRK2 VSIR VSX1 WARS1 WDR20 WDR25 WDR59 WDR73 WDR77 WFS1 WHAMM WHRN WIF1 WIPF1 WLS WNK1 WNK4 WNT10B WNT7B WRAP73 WSCD1 WWC1 WWC3 XKR4 XKR8 XPO1 YAE1 YES1 YIPF6 YTHDF2 ZBTB24 ZBTB33 ZC3H12C ZC3H3 ZCCHC24 ZCCHC8 ZDHHC15 ZDHHC2 ZEB2 ZFAND3 ZFHX4 ZFP82 ZFR2 ZFTRAF1 ZHX2 ZHX3 ZIC1 ZIC2 ZIC3 ZIC4 ZIC5 ZMPSTE24 ZNF107 ZNF12 ZNF121 ZNF174 ZNF181 ZNF182 ZNF208 ZNF211 ZNF217 ZNF24 ZNF253 ZNF260 ZNF280B ZNF286A ZNF343 ZNF358 ZNF397 ZNF416 ZNF418 ZNF423 ZNF443 ZNF501 ZNF514 ZNF516 ZNF518A ZNF521 ZNF528 ZNF529 ZNF559 ZNF576 ZNF581 ZNF582 ZNF585B ZNF599 ZNF620 ZNF621 ZNF622 ZNF625 ZNF626 ZNF630 ZNF652 ZNF660 ZNF662 ZNF664 ZNF677 ZNF701 ZNF740 ZNF747 ZNF761 ZNF763 ZNF785 ZNF786 ZNF790 ZNF837 ZNF844 ZNG1F ZNHIT6 ZNRF3 ZRANB3 ZSCAN1 ZSCAN18 ZSCAN2 ZSCAN26 ZSCAN32 ZSWIM6 ZYG11B

Column: oncotarget-07-71087-s006.xlsx-BA9_SZ_M1-Unnamed_2
Genes (572): ABCA2 ABCA8 ABHD17B ABHD17C ABHD5 ACP7 ADAMTS14 ADARB2 ADGRL4 ADIPOR2 ADRB1 AFMID AGPAT4 AIF1L AKAP19 AMER2 AMOTL2 AMPD3 ANKRD2 ANLN ANO4 ANPEP AOPEP APBB2 APLP1 APOD ARF1 ARHGAP1 ARHGAP22 ARHGAP23 ARHGEF15 ARHGEF37 ARIH2 ARL9 ARRDC2 ASB1 ASB3 ASPA ASPH ATAD2 ATG3 ATG4C ATP10B ATP11A ATP6V1B1 ATP6V1G1 ATXN1L BACE1 BBS9 BCO2 BEST1 BIN1 BIRC2 BOK BORCS5 C10orf90 C1RL C20orf96 C21orf91 C22orf23 C4orf46 C6orf52 C8orf48 CAD CADM4 CAPN3 CAPN9 CARNS1 CASP8 CBR1 CCDC122 CCDC152 CCDC69 CCDC71 CCNE2 CD22 CD248 CD82 CDC42EP1 CDC42EP2 CDH19 CDH24 CDK18 CDK19 CDK20 CDK6 CDKN1C CDR2L CEP85 CERCAM CERS2 CFAP20DC CFL2 CHADL CHTOP CILK1 CIPC CITED4 CLCA4 CLDN1 CLDN11 CLDND1 CLMN CLN8 CLVS2 CMBL CMTM5 CNDP1 CNP CNTN2 COL4A5 COL9A2 COLEC12 COLGALT2 COMMD1 CORO1C CPNE2 CREB5 CRTC3 CSTF2T CTTN CUEDC1 CWC25 CYB5B CYB5R2 CYREN CYTH1 DAGLB DAPK2 DBNDD2 DCLK3 DCTN5 DENND2D DEPTOR DIP2A DIP2B DIPK1C DISC1 DIXDC1 DNAI4 DNER DNM2 DOCK10 DOCK9 DPYSL5 DRC1 DRC11 DUSP10 DYRK2 DZIP1 EDIL3 EEIG1 EFHD1 EFS ELL3 ELOVL1 EML2 ENDOD1 ENO4 ENOSF1 ENOX2 ENPP2 ERBB3 ERLN ERMN EVI2A FA2H FAM107B FAM124A FAM13C FAM222A FBXL12 FBXO17 FEZ1 FLNC FMN2 FMNL3 FNTA FOLH1 FOXN2 FRMD4B FRYL FUT1 FUT8 FZD5 GAB1 GABPB1 GABRG3 GALNT6 GINS1 GINS4 GJB1 GJC2 GLB1 GLDC GLDN GLTP GOLGA6L10 GOLGA6L4 GP1BA GPD1 GPIHBP1 GPR37 GPR6 GPR62 GPX3 GREM1 GTF2E1 GTF2E2 GTF2IRD2 GTF2IRD2B HAPLN2 HBA1 HBA2 HBB HBEGF HHIP HIKESHI HIP1 HNRNPF HNRNPLL HSD11B1 HSD17B3 HSPA2 ICE1 ICOSLG IFT38 IKZF3 INSYN2B IP6K3 IPO13 ITGA2 ITIH4 JADE3 JAK3 JAKMIP3 JAM3 JPH4 KCNE5 KCNH8 KCNMB1 KCTD4 KDSR KIAA1755 KIF13B KLF13 KLHL4 KLK6 KRT17 LAMP1 LAMP2 LAMP5 LAYN LDB3 LDLRAP1 LGR5 LIPA LIPE LITAF LMTK1 LRP2 LRRC8D LSM14B LSMEM1 MAG MAL MAMLD1 MAN1C1 MAN2A1 MAN2A2 MAP6D1 MAP7 MARCKSL1 MAST4 MAU2 MBNL2 MCCC2 MED18 MGAT5 MICALL1 MINDY1 MITF MOB3B MOBP MOG MORN1 MOSPD2 MPHOSPH6 MPPED2 MTFR1 MTHFD2L MTMR10 MTRFR MTSS1 MTUS1 MVB12B MYBL1 MYCN MYO18A MYO1D MYO1E MYO9B MYOT MYRF NALF1 NCOA6 NDE1 NEFM NEK11 NEK3 NEURL2 NFASC NINJ2 NIPAL3 NIPAL4 NIT1 NKX6-2 NMRK1 NOL4L NOL7 NPC1 NPHP4 NPY NR2F1 NT5DC3 NUDCD2 NUDT13 NUP155 NUP85 NXPE3 OLFM4 OLIG2 ONECUT2 OPALIN OTUD7B OXER1 PACC1 PADI2 PAQR4 PCBP4 PCDHAC1 PCDHB11 PCSK4 PCSK6 PDCL PDE1B PDE1C PDE7B PDE8A PHF20 PHLDB1 PI16 PIEZO2 PIGN PIGU PIK3C2B PIK3R3 PIP4K2A PLA2G4C PLCL1 PLD1 PLEKHG3 PLEKHH1 PLLP PLP1 PLPP2 PLPPR1 PLXDC2 PLXNB3 PMP22 PNMA5 POGLUT2 POLM POLR1G POLR2D POLR2J3 POPDC1 PPFIBP2 PPM1D PPP1R14A PPP2R1B PPP6R3 PRIMA1 PROX1 PRR18 PRR5L PRRG1 PSEN1 PTPDC1 PXK QDPR RANBP17 RARRES2 RASGRP3 RASIP1 RASSF2 RBP7 RCAN3 RECQL REEP3 RFFL RFPL2 RHBDL2 RHOG RHOU RILPL2 RIOK2 RNF125 RNF130 RNF34 RSPH3 RTKN RWDD3 S1PR5 SAP30 SCD SEC14L5 SEC61G SEMA3B SEMA3G SEMA4D SEMA6A SEPTIN4 SEPTIN8 SERINC5 SF3B3 SFR1 SFRP1 SGK2 SH2D5 SH3TC2 SHC4 SHKBP1 SHROOM4 SHTN1 SIGLEC8 SIK3 SIRAL2 SIRT2 SLAIN1 SLC12A2 SLC12A9 SLC16A2 SLC22A15 SLC25A13 SLC25A37 SLC25A51 SLC31A2 SLC35B3 SLC35D2 SLC44A1 SLC45A3 SLC51B SLC5A11 SLC6A13 SLC6A9 SLCO1A2 SLCO2B1 SLCO3A1 SLF2 SMAD3 SMIM5 SMOC1 SNIP1 SNRNP40 SNTG1 SNX1 SNX18 SOCS6 SOX10 SOX8 SPATA13 SPATS2L SPDYA SPECC1 SPNS3 SPOCK3 SPTLC2 SRCIN1 ST18 STK3 STMN4 SUN2 SYBU SYNGR2 SYNJ2 SYPL1 TANC1 TARS3 TBC1D12 TBC1D2 TCEAL5 TCEAL6 TCN2 TDRD3 TF TFEB TFPI TGFA THSD7A TJAP1 TLE4 TMC5 TMC6 TMC7 TMCC3 TMEM125 TMEM139 TMEM140 TMEM144 TMEM165 TMEM171 TMEM229A TMEM235 TMEM278 TMEM38B TMEM63A TMEM74 TMEM87A TMEM98 TMTC2 TPPP TPPP3 TRAF3IP3 TRAK2 TRAM1L1 TRERF1 TRIM59 TRMT44 TRPM6 TSEN2 TSPAN15 TTC28 TTYH2 TUBA1A TYMS TYW1B UBE2I UGT8 UNC5B UPRT URB1 USH1C USP54 VAMP3 VASH1 VAV3 VN1R1 VRK2 VWA1 WDFY4 WDR44 WHRN WIPF1 WIPF2 XPO6 YBEY YIPF4 ZBED3 ZDHHC20 ZDHHC9 ZFP57 ZMYM3 ZNF2 ZNF311 ZNF503 ZNF527 ZNF536 ZNF573 ZNF599 ZNF718 ZNF93

Column: oncotarget-07-71087-s007.xls-BA11_BD_M3-Unnamed_2
Caption: As a result, M2 in BA24_SZ, M1 in BA9_SZ and M3 in BA11_BD (Tables S4–**S6**)
Genes (324): ABCA5 ABI2 ACBD4 AGFG1 AIP AKAP6 ALKBH2 ALKBH7 ALKBH8 AMOTL1 ANK2 ANKMY1 ANKRD33B ANKS1A ANO3 AP5M1 APPL1 ARFGEF1 ARFGEF2 ARL14EP ARMCX3 ARMCX4 ARPP21 ATE1 ATF2 ATG2A ATP11B ATP13A3 AUP1 B3GALT1 B3GNT2 B4GALNT4 BAG4 BANF1 BCL7A BICRA BNIP3L BRWD1 BTBD8 BTN3A2 C1QL3 C1orf122 C1orf56 C3AR1 CAPS CCDC47 CCDC9 CCNT2 CCS CD37 CDH2 CELF2 CEP20 CFAP410 CHM CLN3 CLOCK CMPK2 CNKSR2 CREG2 CRTC2 CSMD1 CSNK1G3 CSRNP3 CTDSPL2 CYB5R4 CZIB DACH1 DDHD2 DDX39A DND1 DNPH1 DOCK4 DOP1A DTX1 DUSP19 DUSP23 DUSP6 DYRK2 EEF1D EFR3A EGR3 EIF4G3 ELAVL2 EMB EML6 ERICH3 ERO1A ESRRG FAM13A FAM13C FAM169A FAM174C FAM20C FAM50A FAM53C FAM91A1 FBRSL1 FEM1B FGFR1OP2 FHIT FKBP2 FMN1 FRAS1 FRY FSBP GAS6 GCAT GDAP1 GFM1 GLMP GMFB GOPC GPALPP1 GPCPD1 GPR108 GPR22 GRAMD1A GRHPR GRIA2 GRIA3 GSTM4 GTPBP6 H2AX HACD2 HACL2 HDAC10 HDAC9 HDX HERC1 HINT3 HMG20B HMGCR HNRNPLL HOMER3 HSPA13 HSPA4 HSPH1 IDS IFI27L1 IRAK2 ITPR1 KCND2 KCNQ3 KCNT2 KDELR1 KEAP1 KIF21A KIF2A KIRREL2 KIZ KLF10 KMT5C KRAS KRIT1 LCNL1 LMAN2 LONRF1 LRP12 LRRC4 LRRC4B LRRC8B LRRK2 LSM2 LYST MACROD1 MAN1A1 MAP2 MAPT MARK1 MATR3 MBNL1 MED17 MFN1 MON2 MOSPD3 MPST MRPL38 MSX1 MTIF3 MTMR12 MVB12A MYEF2 MYO1B MYO5A NCOA2 NDUFS7 NEFL NFYB NIPAL2 NLRX1 NME3 NNT NOLC1 NRAS NRIP1 NT5C NTN4 NUBP2 NUP58 ODF2L OTUD4 OXR1 PABIR2 PCDHB6 PEG3 PFN1 PGLS PHB1 PHTF2 PICK1 PIK3R3 PLEKHM3 PLK4 PNPLA2 PPFIA2 PPP1R12B PPP1R2 PPP3CA PPP4C PRKCE PRMT1 PRMT6 PSENEN PSMD12 PTBP3 PTPN4 PWP1 PXMP2 R3HCC1 RAB11A RAB1B RAB22A RABEP2 RABGAP1 RALY RAMP1 RANBP2 RARRES2 RASA1 RBM24 RGPD5 RHOBTB2 RHOXF1 RNPEPL1 RPL7A RPN2 RPS6KA3 RUNX2 SCAF1 SCAMP1 SCYL2 SDF2L1 SEC23IP SEC24A SEC63 SF3B4 SFXN2 SHANK2 SHC3 SIGMAR1 SIPA1L1 SLC25A24 SLC38A1 SLC38A10 SLC39A10 SLC4A10 SMARCA2 SMARCAL1 SMIM17 SNX10 SORCS1 SPMIP6 SPOPL SPSB3 SRGAP2C SSX2IP ST6GAL2 STAT1 STXBP5 SUSD5 TBL1XR1 TET2 TM6SF1 TMEM170B TMEM181 TMEM41A TOPBP1 TRAPPC11 TRIM28 TRNT1 TSPO TUFM UBA2 UBE2D1 UBXN1 UCKL1 UNC93B1 USO1 USP14 USP7 UST VEZT WDHD1 WDR37 WDR44 XPR1 YJU2B YME1L1 ZBTB21 ZBTB38 ZBTB41 ZDBF2 ZFAND5 ZNF143 ZNF428 ZNF460 ZNF514 ZNF583 ZNF639 ZNF688 ZNF697 ZNF782 ZNHIT1
